Source: Rummagene, which extracts columns of genes from supplementary tables. Genes are given as human symbols even where the study used another organism, and not in the table's order.

Genes (448): SLC50A1, KCNN2, PRDM8, GRIA2, SNRPN, AMPH, DNAJB11, EIF3L, AIM2, PCSK7, CYB5R3, AP1G2, TMEM150A, PSD, ZNF835, DENND2A, EPHB4, CORO2A, KANK3, TK2, CYP2D6, ABHD17C, DARS2, PSMD2, POU4F1, KCNK1, WFS1, TCF3, PBX4, DLG1, ENPP2, STK31, SPRY1, PSMB2, MPRIP, NPC1, GEM, PABPC5, LTB4R2, ZYX, WNT2, PLA2G5, CDS1, CEP250, ACP7, FEZ2, SH2D3A, POLD1, APOC1, SLC38A1, C2orf15, FLNA, PIP4K2C, AP2S1, GNG11, SLIT3, RTKN, SH3YL1, ARHGEF17, ST13, C14orf132, RSRP1, NWD2, GYPE, INPP5A, GINS1, RGL1, AQP6, SSH2, GNS, CAMK1, NFATC4, GART, CEP170B, KCNS1, PNMA5, CCNF, GPR22, HMGCS1, KCTD7, AIFM3, PSMA6, S100A11, OPCML, TMC6, CSTB, ACBD4, RAB3B, CRYBB1, C1orf216, KIF15, HAPLN1, ZNF248, ZNF724, TTLL11, EFCAB11, ARAP2, HACD2, ZFYVE21, RUNX1T1, TLE1, ATP1A3, KCNMB2, CTNNBIP1, VGLL4, N4BP2L1, GTPBP3, DHCR7, DPP3, MAP3K9, ZNF19, SETMAR, DLK2, KRT18, EFNA1, ADD1, MAPK6, SOCS5, NUDT10, SRPK1, PDK2, KCNJ10, PKMYT1, SHCBP1, ADK, DIAPH1, PPFIA4, SLBP, BLCAP, KLF5, AMPD3, SH3BP5, SELENOI, UBALD2, CCT5, ZIK1, CPQ, KHDC4, DLG4, INA, ATAD3A, CSDC2, S100A10, PSME2, ACTL6A, RIN1, ACSS3, FBXL18, WBP4, F2RL1, CDK17, PNRC1, SNCA, LSM4, CELSR3, XRCC4, TAGLN2, CCDC150, EFNA3, TMEM200A, PKIG, ELAVL2, ATP13A5, DHH, OLR1, RERE, RIBC2, DAPK2, MYO19, NEMP1, ITGB4, STXBP2, TFAP2A, ANK1, CD93, FGFR1, TGFB1I1, ZNF57, ADRB1, SEPTIN4, FLT1, RGS19, TCF7, SLC4A3, PLEKHG4, FGF2, HEATR1, EBF2, ATP12A, ICAM5, DSTN, SLC2A1, ZBTB47, PDLIM7, GYPC, WDR17, CD2AP, GRP, PTPN3, MYCBP, MYO1B, CNTF, EIF4B, DLG2, LAGE3, PTGIS, REXO2, RTL8C, RFTN2, ZFP69B, SASS6, ST8SIA2, PITX1, EFNA4, UCHL5, KCTD12, TSPAN31, PALM, LACTB2, BLACAT1, KRT7, MEST, ZNF440, CKM, CYP2J2, S100A8, CELF4, IL1RAP, DMPK, PPM1F, TMEM52B, CA2, ZNF676, GIPC1, AUNIP, ANLN, SPAG1, PDSS1, FBXO31, LIPT1, PIDD1, FGFR3, RNFT2, RAB26, ACVRL1, LRRC70, ITPKB, RGS5, HMBS, NIPSNAP3B, SLC6A12, AK2, LMNB1, KMO, KISS1R, HIP1R, TPST1, ATXN1, HFM1, GLA, MYO3A, ZCCHC24, RSU1, PHYHIP, LZTS2, SLC33A2, CKMT1B, RNF146, ZNF582, TBC1D19, PRKG1, EML1, PSMD14, PDE1A, CEBPA, COL10A1, YPEL4, CACNA1B, ZNF660, KCNJ2, SLC12A5, FABP5, ZNF575, PSMG1, ZFP2, GSN, GRN, CRHBP, NAV3, DENND5A, GPM6A, TEF, DSG2, PDGFRL, FBXL19, HSD17B11, DEPDC1B, NCAPG2, GNG7, ZNF491, APBB2, FOXD1, FAM227B, HOOK1, VIPR2, LRRC2, WWC1, PGD, PLK4, RILPL1, SLC12A8, PPP4R1, ANXA8L1, PAQR4, ADRA2C, GABRA3, RCC1, CREG2, PGR, ZNF418, MAGEH1, ZBTB16, C3orf18, RAB11FIP4, STARD13, CGRRF1, PTPRZ1, OAZ3, STAP2, NME1, ISG15, PIK3CB, RUNDC3B, SLC6A1, RASSF5, ATP1A2, SLITRK3, GMNN, FGD6, SH2D3C, MAGI2, FDXR, CNTNAP2, SIX3, RANBP1, PROSER1, DGKB, DPF1, ROCK2, TRAIP, MAST1, RFTN1, PGAM5, CYP4Z1, COBLL1, EML2, WDR4, KIAA0319, RGN, MYO5B, LRP6, PRKCD, TNNT2, ZNF165, CDK5, SYNGR3, FAM110B, SAP25, RAC2, LCE1C, BCHE, ENO1, ZNF546, B3GNT4, HDAC5, YJEFN3, ARHGAP11A, NR4A3, TCF7L2, PPIP5K1, KCTD16, MXRA7, LANCL3, MAP3K13, PPP1CA, BTG2, ZNF280D, AQP8, LMX1B, CAP2, HTR7, PTGIR, MED14, NRXN2, EPM2A, NPDC1, STARD8, CKMT1A, NKAPL, LDHA, DRC9, ZNF583, PFDN5, ARID5A, MINK1, PLS1, DDN, IPPK, UBL3, MAPK13, ZNF501, FRZB, TNS2, PARM1, MUCL1, PFDN6, ACTC1, SP9, TALDO1, ZNF132, CEL, PUDP, PPP1R14B, SLC7A5, PRRG2, CCDC89, SPINT1, PCSK1, MFNG, TTC13, MYH11, TBXA2R, SRPX, SERGEF, PGK1, HSPE1, MMRN2, HYAL2, LYPD1, GNA15, CASD1, ARHGEF39, LAPTM4A, BLNK, ATP1A1, MTHFD2, EFHD2, CLCN6
Column: 12859_2026_6577_MOESM2_ESM.xlsx-S2_Candidate_Genes-gene_symbol

Genes (43): AUNIP, CKMT1B, HDAC5, SERGEF, RFTN1, OLR1, MFNG, APOC1, FBXL18, LIPT1, LAGE3, RIBC2, PBX4, CKMT1A, CREG2, UBALD2, MYO1B, STAP2, PIDD1, DAPK2, TMC6, PSME2, STXBP2, DSG2, ZNF491, CEBPA, KCNJ10, ARID5A, LANCL3, PTPRZ1, DLG2, RGS5, SH2D3C, ZNF418, RAB26, TPST1, BLCAP, BLNK, SYNGR3, NIPSNAP3B, PGK1, RASSF5, EFNA1
Column: 12859_2026_6577_MOESM2_ESM.xlsx-S10_Univariate_Cox-gene

Genes (200): PLEKHG4, PPP4R1, MYO19, ATAD3A, PDLIM7, PTGIS, OLR1, TAGLN2, ARAP2, PTPRZ1, FGFR1, FLNA, CORO2A, MYH11, PGK1, PSME2, ATP12A, SLBP, PPP1R14B, PLS1, DSG2, BLCAP, RCC1, DPP3, PPP1CA, PALM, LSM4, ST13, PIP4K2C, S100A8, TCF7, LZTS2, DLG1, ISG15, SLC50A1, NPC1, MYO1B, CSTB, ZYX, EIF3L, NPDC1, CELSR3, AP2S1, TEF, CEP250, FABP5, KLF5, NEMP1, PGR, CDS1, GEM, GSN, GRN, RSRP1, PNMA5, AK2, UBL3, RASSF5, LAPTM4A, ROCK2, LMNB1, FRZB, TALDO1, GART, PSMD2, ITGB4, KCNK1, CD93, RERE, SPRY1, F2RL1, PPM1F, KRT18, ANLN, RSU1, FLT1, PARM1, DSTN, TNS2, DARS2, PRKCD, LRP6, KCTD12, STAP2, ATXN1, EML2, RGS5, MINK1, RTL8C, FDXR, SLC7A5, GINS1, LAGE3, HDAC5, MAP3K13, MYO5B, MPRIP, ACTL6A, RIN1, HMGCS1, HEATR1, TLE1, ATP1A1, FGD6, ABHD17C, PFDN6, SLC12A8, EFHD2, NME1, MXRA7, KHDC4, ARHGAP11A, PSMG1, EFNA1, ANXA8L1, KCNS1, PSMB2, BTG2, STXBP2, TFAP2A, RFTN1, HYAL2, MED14, GMNN, RAC2, DRC9, MAPK6, TMC6, PITX1, GNA15, POLD1, PCSK1, SPINT1, APOC1, HSD17B11, DIAPH1, TCF3, S100A10, CEP170B, MEST, MTHFD2, WFS1, RAB11FIP4, CD2AP, MAPK13, S100A11, DHCR7, KRT7, SH2D3A, ITPKB, ADD1, SLC2A1, TPST1, LDHA, GIPC1, PIK3CB, GLA, PSMD14, UBALD2, COBLL1, CA2, DENND5A, EIF4B, EPHB4, ENO1, PGAM5, SRPK1, MUCL1, HACD2, CCT5, PNRC1, ADK, NFATC4, NCAPG2, HOOK1, PTPN3, RAB3B, CTNNBIP1, FGFR3, IL1RAP, DNAJB11, CEL, RTKN, TGFB1I1, CCNF, PKMYT1, SH3YL1, PROSER1, VGLL4, RANBP1, UCHL5, AIM2, GNS, CYB5R3, HIP1R, COL10A1, SLC38A1, SELENOI, PGD, WWC1
Column: 12859_2026_6577_MOESM3_ESM.xlsx-S15_VIF_Analysis-gene

Genes (20): SYNGR3, APOC1, CREG2, RIBC2, EFNA1, PBX4, OLR1, UBALD2, DSG2, LIPT1, PTPRZ1, STXBP2, ARID5A, PSME2, RASSF5, LAGE3, FBXL18, MYO1B, MFNG, STAP2
Column: 12859_2026_6577_MOESM3_ESM.xlsx-S16_Signature-gene; 12859_2026_6577_MOESM5_ESM.xlsx-S13_GSE52903_PerGene_DE-gene

Genes (15): LAGE3, MYO1B, EFNA1, APOC1, LIPT1, FBXL18, PTPRZ1, PSME2, SYNGR3, OLR1, DSG2, ARID5A, MFNG, PBX4, STXBP2
Column: 12859_2026_6577_MOESM4_ESM.xlsx-S7b_GO_Enrichment_Signature-Genes

Genes (9): EFNA1, MYO1B, PTPRZ1, OLR1, RASSF5, PSME2, APOC1, DSG2, MFNG
Column: 12859_2026_6577_MOESM4_ESM.xlsx-S8b_KEGG_Signature-Genes

Paper: PMC13711948
